Gene lists read by software from the paper's tables and supplementary files (Rummagene). Names were converted to human gene symbols, whatever the organism studied; row order is not kept.

Genes (10): TLR1 TLR10 TLR2 TLR3 TLR4 TLR5 TLR6 TLR7 TLR8 TLR9
Column: 1755-1536-3-21.nxml--TLR
Caption: activation, and recognize microbes either on the cell surface or on lysosome/endosome membranes (Table **1**)  Toll-like receptor (TLR) family and ligandsTLR1TLR2TLR3TLR4TLR5TLR6TLR7TLR8TLR9TLR10

Paper: PMC2984459
